Paper: PMC8841353
Source: Rummagene, which extracts columns of genes from supplementary tables. Genes are given as human symbols even where the study used another organism, and not in the table's order.

Column: Table_2.docx-0-Marker
Caption: and CD127+CRTH2-CD117+ ILCs (CD117+ ILCs). Detailed information about used antibodies can be found in **Supplementary Table 2**  Click here for additional data file
Genes (21): CCR10 CD14 CD19 CD200R1 CD34 CD4 CD5 EOMES GATA3 IL13 IL22 IL3RA IL5 IL7R IL9 KLRD1 KLRF1 KLRG1 NCAM1 PTPRC TBX21

Column: fimmu-13-811131.nxml--Cytokine
Caption: 7 out 18 cytokines tested: IL-1β, IL-6, CCL2, CXCL8, VEGF, IL-5 and IL-13 ( **Table 1**)  Serum cytokines/chemokines deviating from physiological range in Nivolumab-treated stage IV melanoma patientsIL-1βIL-6CCL2CXCL8VEGFIL-5IL-13
Genes (6): CCL2 CXCL8 IL13 IL5 IL6 VEGFA
